Paper: PMC12245985
Source: Rummagene, which extracts columns of genes from supplementary tables. Genes are given as human symbols even where the study used another organism, and not in the table's order.

Column: JCSM-16-e70005-s011.xlsx-Table_S05-Unnamed_3
Genes (14): ADGRG2 AKTIP CIMIP5 DHTKD1 ENTPD8 GPRIN3 KCTD8 SERPING1 SFRP5 SPIRE1 SPTSSB TRA2B TTC23L ZFPL1

Column: JCSM-16-e70005-s004.xlsx-Table_S08-Unnamed_1
Genes (13): ADAMTS2 ASPN COL16A1 HHAT IFITM3 MT1A NHSL2 RGL3 RNF175 RP2 SMAD9 TUBB2A XRCC4

Column: JCSM-16-e70005-s010.xlsx-Table_S09-Unnamed_1
Genes (30): APH1B ARMC10 ATL3 CDKN1A CFAP44 CYP46A1 DCLK1 EBF1 EPB41L3 ERV3-1 FTL GBP5 GNG11 GZMK HCAR2 HGF HOXD4 IMPDH1 KYNU LAX1 NALF1 NDRG1 OR51B2 PRKCD SEMA4F SLC16A2 SLC24A1 SP140 TRAT1 TTC39C

Column: JCSM-16-e70005-s018.xlsx-Table_S10-Unnamed_1
Genes (167): ABLIM2 ABRAXAS2 ACOX1 ADCY2 ADSL AFG3L2 AKAP7 AKTIP ANAPC15 ARL14EP ASB15 ASB8 ATAD1 ATG16L1 ATP1A2 ATP5MG ATP5MJ ATXN1 AVIL B3GALNT2 CAMK2G CAPZA2 CDK5RAP1 CEP85L CHRAC1 CLCN4 COA5 CRKL CSNK2A1 CTCF DMD DNAJA2 DNAJC24 DNTTIP2 DTNA DTWD2 DYM EEF1B2 EEF1E1 EIF3B EIF3F EIF3G EIF3I ELP3 ERCC4 FBXL17 FDX1 FHIP1A FILIP1L FOXK2 FRMD3 GFM1 GPATCH2L GRPEL1 GSPT1 GTF2IRD1 GUCY1A2 HARS2 HECTD1 HIBCH HMCES HMGN3 HOXA10 IER3IP1 IGBP1 JPH1 KARS1 KCNJ14 KIF13A KRR1 LGALSL LMAN1 LRRTM3 LSMEM1 MARCHF6 MAT2B MED14 MIA2 MITF MKRN2 MLF1 MLIP MRPL1 MRPL16 MRPL20 MRPL39 MRPS23 MRPS27 MRPS30 MRS2 MTRR MYOZ1 NAA30 NBAS NDUFAF7 NDUFS5 NGLY1 NOP14 NT5C3A NUDT12 OLA1 OSBP PALS1 PATL1 PCMTD1 PCNT PDSS1 PEBP1 PEX2 PFDN1 PHYH PNPLA4 PPP1R2 PPP1R3A PPP2R5C PRKN PSMC2 PTCD3 RAF1 RBM33 RMP64 RPL14 RPL19 RPL21 RPL38 RPL4 RPS3A SAR1B SATB1 SERBP1 SESN1 SGCB SIX4 SLC25A30 SLC47A1 SLC7A2 SMU1 SNX4 TARS3 TBC1D4 TBX15 TCAIM THAP9 THRAP3 TRAP1 TRMT6 TSR1 TTBK2 UBE3C UBIAD1 UCHL5 UFSP2 USP10 USP15 USP24 USP25 USP7 UTP20 VPS13D WBP11 WDR7 XPNPEP3 ZCWPW2 ZNF622 ZNF680 ZNF778 ZNF780B

Column: JCSM-16-e70005-s016.xlsx-Table_S18-Table_S18_Fold-change_of_preserved_genes_in_Turquoise_module_of_DMD_muscle_and_BMP4-_transcriptomes
Genes (1023): A4GALT ABCB9 ABCD2 ACBD4 ACER3 ACLY ACTA2 ACTB ACTG1 ACTG2 ACTN1 ACTN4 ADAM12 ADAM15 ADAM22 ADAMTS10 ADAMTS2 ADAMTS3 ADAMTS4 ADAMTSL4 ADCY5 ADGRA1 ADGRA2 ADGRG1 ADGRG5 ADGRG6 ADGRL1 ADNP2 ADRA2A AEBP1 AFF3 AHI1 AHR AJUBA AKAP12 ALDH18A1 ALDH1A3 ALDH3A2 ALG1 ALPK1 AMDHD2 AMPD2 ANAPC4 ANG ANKRD13D ANKRD29 ANKRD36 ANKRD44 ANKRD50 ANPEP ANTXR1 ANXA2 AOC3 AOX1 APH1B APLP2 APOBEC3H APOL6 ARAP1 ARB2A ARF3 ARHGAP1 ARHGAP31 ARHGAP44 ARHGEF1 ARHGEF17 ARHGEF19 ARHGEF28 ARHGEF5 ARL13B ARL4A ARL4D ARMC9 ARMCX4 ARPC5 ARRB1 ARSA ASAP1 ASAP2 ASCC3 ASPN ATAT1 ATF7 ATG13 ATL3 ATP10D ATP1A1 ATP2B4 ATP8B2 ATP8B4 AVPR1A B3GAT3 B3GNT9 BACE1 BAIAP2L2 BBS9 BCL11B BEAN1 BET1L BGN BICDL1 BMAL2 BMF BMP1 BOC BRAT1 BRD3OS BRSK1 BRWD3 BTG3 BTN2A2 C16orf89 C1RL C1orf198 C3orf70 C8orf48 CA12 CA13 CABLES1 CACHD1 CALCRL CALD1 CALR CAMK1D CAMK2N1 CAP1 CARMIL1 CASP6 CASTOR1 CBARP CBL CBLN3 CBX4 CCDC102A CCDC71L CCDC80 CCNL2 CD24 CD248 CD74 CDC14B CDC42BPG CDC42SE1 CDH11 CDH6 CDK19 CDK20 CDKL2 CDR2 CEMIP CEP120 CEP126 CEP15 CFAP251 CFAP36 CHD3 CHPF CHST11 CHSY1 CIMAP1C CLCF1 CLCN2 CLEC1A CLEC7A CLIC4 CLIP2 CLIP3 CLMP CLN5 CLSTN3 CLU CMIP CMKLR1 CMTM3 CNIH2 CNN1 CNN2 CNN3 CNOT12 COL11A1 COL12A1 COL14A1 COL17A1 COL18A1 COL1A1 COL1A2 COL24A1 COL5A1 COL5A2 COL6A1 COL6A2 COL6A3 COL8A2 COLEC12 CORO1B CORO2A CPE CPM CPNE2 CPQ CPT1A CR1 CREB3L1 CREB3L2 CRISPLD1 CRYBG1 CSAD CSDC2 CSF1R CSF2RB CSNK1G1 CSPG4 CSRP1 CSTPP1 CTHRC1 CTTN CTTNBP2NL CTXND1 CYB5R3 CYBRD1 CYS1 DAB2 DACT1 DACT3 DAP DCHS1 DCLK1 DCST2 DCUN1D3 DEGS1 DGKA DGKH DHRS1 DHRS3 DLC1 DLG3 DMBT1 DNM1 DOC2B DOCK10 DOCK5 DOK4 DPY19L3 DRAM1 DSTN DUOXA1 DUSP18 EBF1 EDIL3 EDNRA EEF1AKMT3 EEIG1 EEIG2 EFCAB13 EFEMP1 EFEMP2 EFNA1 EIF5A2 ELF1 ELF4 ELK3 ELMO1 ELMO3 ELN ELOVL1 ELOVL7 EMB EMILIN1 EMILIN2 EMP2 ENO2 ENPP2 ENPP3 EPB41L1 EPB41L2 EPB41L3 EPHA3 EPHA7 EPHB2 EPHB3 EPS8L2 ERC2 ERF ERICH1 ESYT3 EVA1A EXT1 EXT2 FADS1 FAM13B FAM171B FAM20A FAT1 FAT4 FBLIM1 FBLN5 FBLN7 FBXO33 FBXO36 FCGRT FCHSD1 FCHSD2 FDXR FGD2 FGD3 FGF1 FGFR1 FGFR2 FHIP2B FIBIN FKBP10 FKBP14 FKBP7 FKBP9 FLNA FMN2 FMO1 FMO4 FMOD FN1 FOXC1 FOXF2 FOXL1 FOXP1 FRK FRZB FSCN1 FSTL1 FSTL3 FUT8 FYN FZD1 FZD6 G6PD GAB2 GABRE GALNT5 GANAB GASK1B GATA6 GBGT1 GDI1 GDPD3 GLA GLB1L GLCE GLG1 GLIPR1 GLMP GLT8D1 GLYCTK GM2A GNA12 GNAI1 GNAT2 GNB1 GNB4 GNG12 GNG2 GNS GORAB GOSR2 GPC6 GPR107 GPR141 GPR153 GPR161 GPR173 GPR176 GPR75 GPRASP1 GPSM1 GPX3 GRAMD2A GRAMD2B GRIN2D GSN GUSB H2AC8 HACD3 HELZ2 HEXB HFE HGF HGSNAT HHAT HHIPL1 HIP1 HIVEP1 HIVEP3 HMGCLL1 HP HPS1 HPS3 HR HSD17B11 HTRA3 HYOU1 ID2 ID4 IDS IDUA IFITM1 IFITM2 IFITM3 IFNGR2 IFT122 IFT52 IGFBP4 IGFBP7 IGSF10 IGSF3 IKBKE IL10RB IL17RA IL17RE IL1RN IL33 IMPDH1 INF2 INSIG1 IRAG1 IRAK3 IRAK4 IRF9 ISLR ISM1 ITGA11 ITGA5 ITGB3 ITGB4 ITGB8 JADE2 JAG1 JAK3 JAM3 KCND1 KCNIP3 KCNMB2 KCTD1 KCTD10 KCTD15 KDELR3 KDM5B KIAA0040 KIAA0825 KIF21B KIF7 KIFC2 KIFC3 KIRREL1 KLF16 KLF7 KLHL2 KLHL42 KLHL9 KRT16 KYAT1 LACC1 LAMA1 LAMA2 LAMC1 LAMP1 LAPTM4A LAPTM5 LDLRAD3 LEF1 LGALS3BP LGALS8 LHFPL6 LIMA1 LIMK2 LIPA LIPI LITAF LMO4 LOX LOXL3 LPAR1 LPIN2 LRCH2 LRFN4 LRP1 LRP10 LRRC75B LRRK1 LTBP1 LTBP2 LTBR LURAP1 LURAP1L LUZP1 LXN LY75 LYST LZTR1 LZTS1 MAGED2 MAML3 MAN1A1 MAN2B1 MAN2B2 MAP1B MAP2K5 MAP3K5 MAP6 MAP9 MARVELD1 MATN2 MBOAT2 MBTPS1 MCAM MDFI MDGA1 MEGF6 MEIS3 MEST MEX3A MFAP2 MFHAS1 MFSD1 MGAT5 MICAL1 MICALL2 MINDY4 MMP14 MMP19 MMP2 MMP23B MOB1A MOB3A MOSPD2 MOV10 MPZL1 MR1 MSI1 MTCL2 MTMR11 MUSK MVP MXD4 MXRA8 MYADM MYCBPAP MYD88 MYH9 MYL9 MYO1C MYO1D MYO1G MYO6 MYO9B MYRFL NAALAD2 NACAD NAT1 NAV1 NAV2 NCAM1 NCF2 NCF4 NCKAP5 NCS1 NDST2 NEBL NFATC4 NHS NIBAN2 NISCH NKD1 NLGN2 NMNAT2 NOD1 NOG NOX4 NPC2 NPNT NQO1 NR1H3 NRCAM NRG1 NRP2 NSUN3 NTNG1 NUMB NXPH3 NYAP1 NYNRIN OCLN OGN OLFM2 OLFML3 OLR1 OMD ORAI2 ORAI3 OS9 OSBPL10 OSBPL8 OSTC OTULINL P2RX1 P2RX4 P3H2 P3H3 P3H4 P4HA3 P4HTM PACS1 PADI3 PAK3 PALM PAM PAOX PAQR8 PARD6G PARP11 PARP8 PARVA PCDH7 PCDHB13 PCDHB16 PCDHGA2 PCDHGA3 PCDHGA4 PCDHGB7 PCDHGC5 PDCL PDE8A PDGFRA PDGFRB PDGFRL PDIA5 PDZD7 PEF1 PELI2 PGF PGGHG PGM3 PHF8 PHLDB1 PHLDB2 PHYHIPL PHYKPL PIANP PIAS3 PIEZO1 PIEZO2 PJA1 PKD2 PLA2G4A PLAUR PLCB2 PLCD1 PLEKHA5 PLEKHG4 PLEKHG6 PLOD2 PLPP5 PLS3 PLSCR3 PLXDC2 PLXNB1 PLXNC1 PLXND1 PMEL POFUT2 POFUT4 POGLUT1 PON2 PON3 POSTN PPIP5K2 PPM1H PRDM1 PRELP PREPL PREX2 PRICKLE2 PRKACB PRKCD PRMT2 PROS1 PRR13 PRR14L PRR5L PRRX1 PRRX2 PRTG PSD3 PSEN1 PTCH1 PTGER4 PTGFR PTGFRN PTGS2 PTH1R PTK7 PTPN13 PTPN22 PTPN7 PTPRN2 PTPRS PTX3 PURG PXDC1 PXYLP1 PYGB RAB22A RAB29 RAB3D RAB6B RABGAP1L RABGEF1 RAC3 RAI14 RAP1GDS1 RAPGEF4 RAPH1 RARG RASGEF1B RASL11A RASSF2 RASSF5 RBMS2 RBMS3 RBPMS RCBTB2 RCN3 RDH11 RFTN2 RGCC RGL1 RGL3 RGS17 RGS19 RIMS3 RIN2 RIPK1 RNF125 RNF135 RNF207 RNF24 RNFT2 ROR2 RP2 RPGRIP1L RPS6KA1 RRAS RRBP1 RTL5 RTP4 RUNX2 RUNX3 RUSC1 S100A11 S1PR2 SAMD5 SARDH SASH1 SATB2 SBF2 SCAMP2 SCARF2 SCPEP1 SCUBE2 SDC1 SDC3 SEC24D SELENOM SELP SEMA4F SEPTIN11 SEPTIN5 SEPTIN8 SERINC5 SERPINB8 SERPINB9 SERPING1 SERPINI1 SERTAD4 SFRP1 SFRP2 SFRP4 SFXN3 SGCE SGIP1 SH3BGRL SH3BP1 SH3BP4 SH3BP5 SH3GL1 SH3PXD2A SH3PXD2B SHANK2 SHC1 SHF SHISA5 SHKBP1 SHROOM1 SIK1 SIPA1L1 SLC11A1 SLC12A1 SLC12A4 SLC12A7 SLC15A3 SLC23A2 SLC25A1 SLC25A22 SLC26A2 SLC29A3 SLC2A10 SLC2A13 SLC30A1 SLC35B4 SLC35D4 SLC35F6 SLC36A1 SLC37A2 SLC38A10 SLC39A11 SLC39A14 SLC39A6 SLC39A9 SLC41A2 SLC43A2 SLC44A1 SLC4A3 SLC4A8 SLC52A3 SLC66A3 SLC6A12 SLC6A7 SLC7A7 SLC8A1 SLIT2 SLIT3 SMAD9 SMIM14 SMIM3 SMO SNAI2 SNCAIP SND1 SNTB2 SNX29 SNX33 SOAT1 SOCS1 SOD3 SPARC SPATA2L SPATA6 SPIN1 SPON1 SPON2 SPPL3 SPRED2 SPRING1 SPTLC2 SQLE SRC SRGAP1 SRGAP2 SRRM4 SSC5D SSH3 SSTR2 ST6GAL1 ST6GALNAC6 STAC STAT2 STC2 STIM2 STK32A STK38 STK39 STMN4 STON1 STT3A STX2 STX5 STXBP1 STXBP2 SUCO SULF1 SURF4 SUSD2 SUSD4 SVEP1 SYT1 SYTL2 TACC1 TANC1 TBC1D19 TBC1D22A TBC1D5 TBC1D8B TBX2 TBXAS1 TCN2 TCP11L1 TCTA TCTN2 TENT5A TES TFPI TGFA TGFB1 TGFB3 TGFBI TGOLN2 THBS1 THBS3 THSD7A TIFA TIMP2 TIMP3 TKT TLCD1 TLCD3A TLE3 TLN1 TLR2 TLR6 TM9SF1 TMC6 TMED3 TMED8 TMEM100 TMEM119 TMEM127 TMEM176A TMEM176B TMEM185A TMEM200A TMEM248 TMEM45A TMEM67 TMEM87B TMOD3 TNFAIP3 TNFRSF11B TNFRSF1B TNFRSF21 TNFSF15 TPCN2 TRABD2B TRAM2 TREM2 TRIM29 TRIM35 TRIM36 TRIP4 TRIQK TRPC1 TRPV2 TRPV4 TSHZ3 TSPAN12 TSPYL4 TTC39C TTC7A TTLL3 TTLL5 TTYH3 TUBA1A TULP3 TWIST2 TWSG1 TXLNA TXNDC5 TYRO3 UBTD2 UGDH USP4 UTRN VASP VCAN VEGFC VEPH1 VGLL3 VILL VMAC VMP1 VPS41 VPS4B VSIG10L VWA5A WDFY2 WDR27 WFDC1 WHRN WIPF2 WLS WNT5B WWTR1 YEATS2 YPEL5 YWHAQ ZC2HC1A ZC3H12B ZDHHC1 ZDHHC8 ZEB2 ZFP28 ZFP36L1 ZFP90 ZFYVE27 ZKSCAN1 ZMIZ1 ZNF185 ZNF287 ZNF334 ZNF365 ZNF513 ZNF521 ZNF551 ZNF704 ZNFX1 ZSWIM3 ZSWIM6

Column: JCSM-16-e70005-s016.xlsx-Table_S18-Unnamed_8
Genes (1025): A4GALT ABCB9 ABCD2 ACBD4 ACER3 ACLY ACTA2 ACTB ACTG1 ACTG2 ACTN1 ACTN4 ADAM12 ADAM15 ADAM22 ADAMTS10 ADAMTS2 ADAMTS3 ADAMTS4 ADAMTSL4 ADCY5 ADGRA1 ADGRA2 ADGRG1 ADGRG5 ADGRG6 ADGRL1 ADNP2 ADRA2A AEBP1 AFF3 AHI1 AHR AJUBA AKAP12 ALDH18A1 ALDH1A3 ALDH3A2 ALG1 ALPK1 AMDHD2 AMPD2 ANAPC4 ANG ANKRD13D ANKRD29 ANKRD36 ANKRD44 ANKRD50 ANPEP ANTXR1 ANXA2 AOC3 AOX1 APH1B APLP2 APOBEC3H APOL6 ARAP1 ARB2A ARF3 ARHGAP1 ARHGAP31 ARHGAP44 ARHGEF1 ARHGEF17 ARHGEF19 ARHGEF28 ARHGEF5 ARL13B ARL4A ARL4D ARMC9 ARMCX4 ARPC5 ARRB1 ARSA ASAP1 ASAP2 ASCC3 ASPN ATAT1 ATF7 ATG13 ATL3 ATP10D ATP1A1 ATP2B4 ATP8B2 ATP8B4 AVPR1A B3GAT3 B3GNT9 BACE1 BAIAP2L2 BBS9 BCL11B BEAN1 BET1L BGN BICDL1 BMAL2 BMF BMP1 BOC BRAT1 BRD3OS BRSK1 BRWD3 BTG3 BTN2A2 C16orf89 C1RL C1orf198 C3orf70 C8orf48 CA12 CA13 CABLES1 CACHD1 CALCRL CALD1 CALR CAMK1D CAMK2N1 CAP1 CARMIL1 CASP6 CASTOR1 CBARP CBL CBLN3 CBX4 CCDC102A CCDC71L CCDC80 CCNL2 CD24 CD248 CD74 CDC14B CDC42BPG CDC42SE1 CDH11 CDH6 CDK19 CDK20 CDKL2 CDR2 CEMIP CEP120 CEP126 CEP15 CFAP251 CFAP36 CHD3 CHPF CHST11 CHSY1 CIMAP1C CLCF1 CLCN2 CLEC1A CLEC7A CLIC4 CLIP2 CLIP3 CLMP CLN5 CLSTN3 CLU CMIP CMKLR1 CMTM3 CNIH2 CNN1 CNN2 CNN3 CNOT12 COL11A1 COL12A1 COL14A1 COL17A1 COL18A1 COL1A1 COL1A2 COL24A1 COL5A1 COL5A2 COL6A1 COL6A2 COL6A3 COL8A2 COLEC12 CORO1B CORO2A CPE CPM CPNE2 CPQ CPT1A CR1 CREB3L1 CREB3L2 CRISPLD1 CRYBG1 CSAD CSDC2 CSF1R CSF2RB CSNK1G1 CSPG4 CSRP1 CSTPP1 CTHRC1 CTTN CTTNBP2NL CTXND1 CYB5R3 CYBRD1 CYS1 DAB2 DACT1 DACT3 DAP DCHS1 DCLK1 DCST2 DCUN1D3 DEGS1 DGKA DGKH DHRS1 DHRS3 DLC1 DLG3 DMBT1 DNM1 DOC2B DOCK10 DOCK5 DOK4 DPY19L3 DRAM1 DSTN DUOXA1 DUSP18 EBF1 EDIL3 EDNRA EEF1AKMT3 EEIG1 EEIG2 EFCAB13 EFEMP1 EFEMP2 EFNA1 EIF5A2 ELF1 ELF4 ELK3 ELMO1 ELMO3 ELN ELOVL1 ELOVL7 EMB EMILIN1 EMILIN2 EMP2 ENO2 ENPP2 ENPP3 EPB41L1 EPB41L2 EPB41L3 EPHA3 EPHA7 EPHB2 EPHB3 EPS8L2 ERC2 ERF ERICH1 ESYT3 EVA1A EXT1 EXT2 FADS1 FAM13B FAM171B FAM20A FAT1 FAT4 FBLIM1 FBLN5 FBLN7 FBXO33 FBXO36 FCGRT FCHSD1 FCHSD2 FDXR FGD2 FGD3 FGF1 FGFR1 FGFR2 FHIP2B FIBIN FKBP10 FKBP14 FKBP7 FKBP9 FLNA FMN2 FMO1 FMO4 FMOD FN1 FOXC1 FOXF2 FOXL1 FOXP1 FRK FRZB FSCN1 FSTL1 FSTL3 FUT8 FYN FZD1 FZD6 G6PD GAB2 GABRE GALNT5 GANAB GASK1B GATA6 GBGT1 GDI1 GDPD3 GLA GLB1L GLCE GLG1 GLIPR1 GLMP GLT8D1 GLYCTK GM2A GNA12 GNAI1 GNAT2 GNB1 GNB4 GNG12 GNG2 GNS GORAB GOSR2 GPC6 GPR107 GPR141 GPR153 GPR161 GPR173 GPR176 GPR75 GPRASP1 GPSM1 GPX3 GRAMD2A GRAMD2B GRIN2D GSN GUSB H2AC8 HACD3 HELZ2 HEXB HFE HGF HGSNAT HHAT HHIPL1 HIP1 HIVEP1 HIVEP3 HMGCLL1 HP HPS1 HPS3 HR HSD17B11 HTRA3 HYOU1 ID2 ID4 IDS IDUA IFITM1 IFITM2 IFITM3 IFNGR2 IFT122 IFT52 IGFBP4 IGFBP7 IGSF10 IGSF3 IKBKE IL10RB IL17RA IL17RE IL1RN IL33 IMPDH1 INF2 INSIG1 IRAG1 IRAK3 IRAK4 IRF9 ISLR ISM1 ITGA11 ITGA5 ITGB3 ITGB4 ITGB8 JADE2 JAG1 JAK3 JAM3 KCND1 KCNIP3 KCNMB2 KCTD1 KCTD10 KCTD15 KDELR3 KDM5B KIAA0040 KIAA0825 KIF21B KIF7 KIFC2 KIFC3 KIRREL1 KLF16 KLF7 KLHL2 KLHL42 KLHL9 KRT16 KYAT1 LACC1 LAMA1 LAMA2 LAMC1 LAMP1 LAPTM4A LAPTM5 LDLRAD3 LEF1 LGALS3BP LGALS8 LHFPL6 LIMA1 LIMK2 LIPA LIPI LITAF LMO4 LOX LOXL3 LPAR1 LPIN2 LRCH2 LRFN4 LRP1 LRP10 LRRC75B LRRK1 LTBP1 LTBP2 LTBR LURAP1 LURAP1L LUZP1 LXN LY75 LYST LZTR1 LZTS1 MAGED2 MAML3 MAN1A1 MAN2B1 MAN2B2 MAP1B MAP2K5 MAP3K5 MAP6 MAP9 MARVELD1 MATN2 MBOAT2 MBTPS1 MCAM MDFI MDGA1 MEGF6 MEIS3 MEST MEX3A MFAP2 MFHAS1 MFSD1 MGAT5 MICAL1 MICALL2 MINDY4 MMP14 MMP19 MMP2 MMP23B MOB1A MOB3A MOSPD2 MOV10 MPZL1 MR1 MSI1 MTCL2 MTMR11 MUSK MVP MXD4 MXRA8 MYADM MYCBPAP MYD88 MYH9 MYL9 MYO1C MYO1D MYO1G MYO6 MYO9B MYRFL NAALAD2 NACAD NAT1 NAV1 NAV2 NBL1 NCAM1 NCF2 NCF4 NCKAP5 NCOR2 NCS1 NDST2 NEBL NFATC4 NHS NIBAN2 NISCH NKD1 NLGN2 NMNAT2 NOD1 NOG NOX4 NPC2 NPNT NQO1 NR1H3 NRCAM NRG1 NRP2 NSUN3 NTNG1 NUMB NXPH3 NYAP1 NYNRIN OCLN OGN OLFM2 OLFML3 OLR1 OMD ORAI2 ORAI3 OS9 OSBPL10 OSBPL8 OSTC OTULINL P2RX1 P2RX4 P3H2 P3H3 P3H4 P4HA3 P4HTM PACS1 PADI3 PAK3 PALM PAM PAOX PAQR8 PARD6G PARP11 PARP8 PARVA PCDH7 PCDHB13 PCDHB16 PCDHGA2 PCDHGA3 PCDHGA4 PCDHGB7 PCDHGC5 PDCL PDE8A PDGFRA PDGFRB PDGFRL PDIA5 PDZD7 PEF1 PELI2 PGF PGGHG PGM3 PHF8 PHLDB1 PHLDB2 PHYHIPL PHYKPL PIANP PIAS3 PIEZO1 PIEZO2 PJA1 PKD2 PLA2G4A PLAUR PLCB2 PLCD1 PLEKHA5 PLEKHG4 PLEKHG6 PLOD2 PLPP5 PLS3 PLSCR3 PLXDC2 PLXNB1 PLXNC1 PLXND1 PMEL POFUT2 POFUT4 POGLUT1 PON2 PON3 POSTN PPIP5K2 PPM1H PRDM1 PRELP PREPL PREX2 PRICKLE2 PRKACB PRKCD PRMT2 PROS1 PRR13 PRR14L PRR5L PRRX1 PRRX2 PRTG PSD3 PSEN1 PTCH1 PTGER4 PTGFR PTGFRN PTGS2 PTH1R PTK7 PTPN13 PTPN22 PTPN7 PTPRN2 PTPRS PTX3 PURG PXDC1 PXYLP1 PYGB RAB22A RAB29 RAB3D RAB6B RABGAP1L RABGEF1 RAC3 RAI14 RAP1GDS1 RAPGEF4 RAPH1 RARG RASGEF1B RASL11A RASSF2 RASSF5 RBMS2 RBMS3 RBPMS RCBTB2 RCN3 RDH11 RFTN2 RGCC RGL1 RGL3 RGS17 RGS19 RIMS3 RIN2 RIPK1 RNF125 RNF135 RNF207 RNF24 RNFT2 ROR2 RP2 RPGRIP1L RPS6KA1 RRAS RRBP1 RTL5 RTP4 RUNX2 RUNX3 RUSC1 S100A11 S1PR2 SAMD5 SARDH SASH1 SATB2 SBF2 SCAMP2 SCARF2 SCPEP1 SCUBE2 SDC1 SDC3 SEC24D SELENOM SELP SEMA4F SEPTIN11 SEPTIN5 SEPTIN8 SERINC5 SERPINB8 SERPINB9 SERPING1 SERPINI1 SERTAD4 SFRP1 SFRP2 SFRP4 SFXN3 SGCE SGIP1 SH3BGRL SH3BP1 SH3BP4 SH3BP5 SH3GL1 SH3PXD2A SH3PXD2B SHANK2 SHC1 SHF SHISA5 SHKBP1 SHROOM1 SIK1 SIPA1L1 SLC11A1 SLC12A1 SLC12A4 SLC12A7 SLC15A3 SLC23A2 SLC25A1 SLC25A22 SLC26A2 SLC29A3 SLC2A10 SLC2A13 SLC30A1 SLC35B4 SLC35D4 SLC35F6 SLC36A1 SLC37A2 SLC38A10 SLC39A11 SLC39A14 SLC39A6 SLC39A9 SLC41A2 SLC43A2 SLC44A1 SLC4A3 SLC4A8 SLC52A3 SLC66A3 SLC6A12 SLC6A7 SLC7A7 SLC8A1 SLIT2 SLIT3 SMAD9 SMIM14 SMIM3 SMO SNAI2 SNCAIP SND1 SNTB2 SNX29 SNX33 SOAT1 SOCS1 SOD3 SPARC SPATA2L SPATA6 SPIN1 SPON1 SPON2 SPPL3 SPRED2 SPRING1 SPTLC2 SQLE SRC SRGAP1 SRGAP2 SRRM4 SSC5D SSH3 SSTR2 ST6GAL1 ST6GALNAC6 STAC STAT2 STC2 STIM2 STK32A STK38 STK39 STMN4 STON1 STT3A STX2 STX5 STXBP1 STXBP2 SUCO SULF1 SURF4 SUSD2 SUSD4 SVEP1 SYT1 SYTL2 TACC1 TANC1 TBC1D19 TBC1D22A TBC1D5 TBC1D8B TBX2 TBXAS1 TCN2 TCP11L1 TCTA TCTN2 TENT5A TES TFPI TGFA TGFB1 TGFB3 TGFBI TGOLN2 THBS1 THBS3 THSD7A TIFA TIMP2 TIMP3 TKT TLCD1 TLCD3A TLE3 TLN1 TLR2 TLR6 TM9SF1 TMC6 TMED3 TMED8 TMEM100 TMEM119 TMEM127 TMEM176A TMEM176B TMEM185A TMEM200A TMEM248 TMEM45A TMEM67 TMEM87B TMOD3 TNFAIP3 TNFRSF11B TNFRSF1B TNFRSF21 TNFSF15 TPCN2 TRABD2B TRAM2 TREM2 TRIM29 TRIM35 TRIM36 TRIP4 TRIQK TRPC1 TRPV2 TRPV4 TSHZ3 TSPAN12 TSPYL4 TTC39C TTC7A TTLL3 TTLL5 TTYH3 TUBA1A TULP3 TWIST2 TWSG1 TXLNA TXNDC5 TYRO3 UBTD2 UGDH USP4 UTRN VASP VCAN VEGFC VEPH1 VGLL3 VILL VMAC VMP1 VPS41 VPS4B VSIG10L VWA5A WDFY2 WDR27 WFDC1 WHRN WIPF2 WLS WNT5B WWTR1 YEATS2 YPEL5 YWHAQ ZC2HC1A ZC3H12B ZDHHC1 ZDHHC8 ZEB2 ZFP28 ZFP36L1 ZFP90 ZFYVE27 ZKSCAN1 ZMIZ1 ZNF185 ZNF287 ZNF334 ZNF365 ZNF513 ZNF521 ZNF551 ZNF704 ZNFX1 ZSWIM3 ZSWIM6
